Paper: PMC5441302
Gene lists read by software from the paper's tables and supplementary files (Rummagene). Names were converted to human gene symbols, whatever the organism studied; row order is not kept.

Column: djw236_Supp.docx-2-Gene_symbol
Caption: in the “Results” and in the figure legends. Detailed procedures are provided in the **Supplementary Materials**  Click here for additional data file
Genes (55): ADM, ANGPTL4, ANKRD37, ANKZF1, ANXA6, BNIP3, CDCA7L, COA7, CP, DOCK10, ELOVL4, ERO1A, FAM177B, GBE1, GOLIM4, GREB1, GRHL3, HILPDA, IER3, IGFBP4, INSIG2, MIMS1, MXD1, NAMPT, NCOA5, NDRG1, NT5E, ODC1, OGFRL1, OR52K2, PCSK1, PFKFB4, PLAUR, PLOD2, POFUT4, PPFIA4, PPP1R3C, PPP1R3E, PRR9, RAB3A, RASA4B, RRAGD, SCD, SCNN1B, SCNN1G, SFXN3, SIDT1, SLC2A1, ST8SIA4, STC2, TIPARP, TMEM45A, TP53INP1, WASF2, ZNF35
